Paper: PMC7934208
Source: Rummagene, which extracts columns of genes from supplementary tables. Genes are given as human symbols even where the study used another organism, and not in the table's order.

Column: fvets-07-626120.nxml--Unnamed_0
Caption: and the maximum width (in the posterior part of the body) is 0.38–0.90 mm (**Table 4**)  Biometrical data of females of T. trichiuraF1F2LPF3F4F5F6F7F8F9F10F11F12F13
Genes (10): F11 F12 F3 ATP5PF F2 F9 F5 F7 F10 F8
